Paper: PMC11379575
Source: Rummagene, which extracts columns of genes from supplementary tables. Genes are given as human symbols even where the study used another organism, and not in the table's order.

Column: main.nxml-Table_1-Gene; main.nxml-Table_2-Gene
Genes (15): SAA1, CRABP2, ISG15, TGFA, PDIA2, UCN2, IFNE, TNFSF14, CMA1, PGLYRP2, NPR3, CHGA, CCL7, TEK, PLA2G2A

Column: mmc1.docx-0-Gene
Genes (95): ARTN, FGF21, FYN, AMH, IL20RA, FLT3, FLT4, EPOR, IL11, FGF12, HNF4G, FGF16, APOM, APOBEC3H, CCL7, HTR3A, CX3CL1, GDF6, CHGA, IL2, APOBEC3G, IFITM1, GBP2, EBI3, GNRH2, IL27RA, IL2RA, CMTM4, IFNG, DEFB118, APLNR, INHA, IFNE, CARD11, ACVR1C, ACVRL1, CSF1, FGF5, CRP, ABCC4, BMP1, CXCL6, CXCL2, CCL19, BMP2, CXCL13, IL6R, IL17C, CAT, DCD, CCR10, HNF4A, IL6, INHBE, IL34, HCST, CTSG, RIGI, CRABP2, IL37, ANGPTL3, GIP, IL15RA, INHBC, IL17RB, APOH, CYSLTR1, CD72, ENG, CSPG5, AMELX, A2M, CETP, FGF8, CCL25, ADRB1, ADRB2, CALCRL, AQP9, FLT1, AGRP, AVPR1B, CTSE, GALR2, ESRRG, IL1R2, CCL5, CCL11, CCL8, AGTR1, CMA1, FGF23, ESM1, CTLA4, EDN1

Column: mmc1.docx-0-Gene_1
Genes (95): MC1R, NR3C2, SSTR1, NRG4, R3HDML, PPARG, RAC3, MIA, PDIA2, TNFSF14, SLC11A1, NR0B1, RXFP1, MAPT, TUBB3, ORM2, OBP2A, SEMA3A, KITLG, TNFRSF25, PYY, SOCS3, SEMA3D, NPR3, SERPINA3, PAEP, UMODL1, LILRB3, JAG1, PIK3R1, NTF4, PDGFD, S1PR1, NR2F1, NR1I2, SLIT1, LBP, SEMA7A, PLA2G2A, TLR3, TIE1, TEK, KDR, LTA, RNASE2, TGFA, OSM, NR2E3, TNFSF13B, KIR2DL4, VTN, SAA1, NOS1, S100G, PDGFB, SFTPA1, ISG15, SLPI, TNFRSF19, SOCS1, TNFRSF18, S100A5, SEMA3C, PTH2R, MC4R, TNFRSF8, SLC10A2, THRB, RAET1E, NRP1, PI15, SEMA6A, NR1D2, KLRK1, PGLYRP2, LCNL1, TNFRSF10A, UCN2, NOD2, PRKCG, TNFRSF13C, NDRG1, SEMA6D, PRDX2, OASL, MUC4, ZAP70, SAA2, OPRD1, LGR4, MMP9, NPPB, TYMP, XCL1, SEMA3E

Column: mmc1.docx-1-Transcription_factors
Genes (50): TFAP2C, EGR1, ERG, NR3C1, CIITA, IKZF1, FOXP3, MAF, BATF, FOXA1, LEF1, MEF2C, CEBPA, HNF4G, LYL1, MYB, ETS1, NR5A2, RXRG, FOSL1, STAT4, FOXO1, FLI1, SOX17, SPDEF, MXI1, EPAS1, NR2F1, TCF21, BACH2, MYH11, LMO2, SNAI2, IRF4, RFX2, KLF4, NFATC1, PPARG, FOS, GATA3, TFAP2A, HOXB13, GATA2, WWTR1, PRDM1, FOXP1, SAP30, GRHL2, SREBF2, NOTCH1

Column: mmc1.docx-1-Immune_genes
Genes (10): SAA1, CCL7, UCN2, CRABP2, TNFSF14, NPR3, TGFA, ISG15, PGLYRP2, TEK
